Source: Rummagene, which extracts columns of genes from supplementary tables. Genes are given as human symbols even where the study used another organism, and not in the table's order.

Genes (7): HES1 SOX2 NRL THRB OTX2 ATOH7 ASCL1
Column: 41467_2024_52335_MOESM8_ESM.xlsx-Figure_4j-gene

Genes (1357): ITIH3 FRMPD1 SLC43A2 CARD9 INPP5D STX18 SCHIP1 CELF3 LDAH ARMC9 PTPRE POLA1 MED15 SLC26A6 UTRN EML2 GRM4 ABCA8 ARHGAP26 FAT3 SLC1A4 NGEF MYT1L FGD3 SNPH CEP164 IGDCC4 KCNAB2 BCO1 CNNM4 PCDHGC3 ADAMTS3 ZDHHC1 C1orf54 MMRN2 UNC119 TRAF3IP2 ST3GAL3 ZC3H12C RGR AKAP8L CREB3L2 PLK3 MRGPRE TBC1D14 IQSEC2 DPY19L4 UBR5 PLCG1 DNAH9 ZNF423 PTPRG STAT6 SPACA6 ACSS1 ZC3H7A PDLIM4 TUBA1A OLFM1 RXRG SLF1 ANK3 POLR1A MRPS22 TACC2 PPL PIPOX DNAH1 CLIC1 TP53INP2 PDE2A TCP11 CFAP61 MYO7A ATOH7 SPP1 ABCC8 BRF1 GRIA2 PLXND1 TPM4 ABCB4 RARG STK10 WWP2 DEF8 OVOL3 TAFA5 CELSR1 PDGFC GAK MYO16 VPS37B DST ERC2 MRPL28 AKAP6 VAT1 NBL1 SLC51B AJUBA RAB14 MFAP3 KIFC3 SLC25A34 RNF112 EPHA8 ZNF668 PPP1R12B GATAD2A SEC14L1 SLX9 GDAP1L1 MYBPHL ECE1 PSTPIP1 PDZD7 CYP27B1 CD47 KIAA1755 FAM120B IYD SLC4A4 PSD4 MDK CORO2B NCAM1 GBA2 FAM107B SGK1 DYNC1H1 ZBTB7C DLL4 GLT1D1 IQSEC3 STAP2 COL4A2 ENTPD6 PTK2 FZD3 AANAT TEAD4 CBFB FBLIM1 HS3ST5 FRRS1L RDH13 EYA1 NOTCH4 RNF14 SKIDA1 PRKCE CDC25B OR52A5 GPR150 GNAS DTNA CELF2 RARRES2 MTFR1 PAH MXRA7 SFTA2 DCDC2B CCDC136 ABRACL HOMER2 PTK6 F10 CD82 FGFR3 KCNAB1 SAXO5 ALG8 CORO7 DMD SPAG17 MUC12 ABR CDC42EP5 RARA SNX30 PTCH1 BOC CRMP1 SRGAP3 TMEM139 TMEM63A ERGIC3 CA4 IL11 GALNT14 CCDC89 ELAVL1 TANGO6 SULF1 COL1A2 CPB1 FBXL13 DISP1 SLC22A13 BACE1 HDAC5 TAMM41 COXFA4L2 ZNF765 OLA1 CNN3 PLCD4 ITGAV STX1A ZNF385A TMCO4 LMO3 ASB2 RGS3 FAM114A1 FAN1 MICAL2 NOS3 FBXO6 TMEM260 SLC25A37 FGD4 ZNF608 DDR1 MEGF6 SMARCD2 POU2F3 MFGE8 PPP2R5C NEURL1 VWA3A ARHGEF6 SH2D3A CARD10 HMCN2 C19orf33 ELN ADAM8 ANKRD11 NTAN1 PLCL2 FYB1 ASS1 WDR27 SPEG NOL4L SLC2A2 CASQ1 SUSD2 ATF3 FBLN7 PDCD1LG2 DNMT1 SLC34A2 NCOA4 SSC5D EYA2 ERBIN SYNPO LHPP ERC1 FAM13C NEDD4L MRLN FILIP1 ATP2C2 SLC12A8 PDE1A LBHD1 APPL2 CDC45 CFAP57 ACOX2 SLC39A14 ST7 VOPP1 CDH6 SLC12A6 MRRF CHN2 EML6 LMBRD1 SASH1 EPOR CIROZ KIAA1614 MYO18A ITGB6 SLC4A5 LRIT1 MAST2 CTNNBL1 THSD7B TNNC2 GPBAR1 AKT2 SEPTIN12 YAP1 NDST4 EVC COL15A1 STARD3 HMGA1 KSR1 CBX5 IQCH GRIN2B SLC19A1 TLK2 SLC46A3 ESPN CNNM1 RIN1 HEYL TACC1 FABP3 CHID1 NTNG2 PLPPR1 SPHK1 FOXC2 LIMS2 ZSCAN18 PRMT2IP LYPLAL1 FA2H RGS2 MLIP SLC24A4 DIXDC1 TES HES2 SEMA4C KCNH2 C1QTNF1 MAFG MYO3B SLC1A2 NCKAP5 LDB1 CCDC33 FGFR4 GRIK3 NTM WFIKKN1 INTS9 CELF5 ADAMTS1 IGSF21 LIMK1 ITGB1BP2 FOXRED2 COPB2 SAMM50 AKT1 LNX1 LOXL4 SPATA13 COA1 UBE2F HSPB8 MTUS2 KCNG1 NRSN1 MROH1 CDK5RAP2 ALK PRKCB RASGEF1C CYP3A4 GATB SHF ARAP1 NRIP1 ATP2C1 TMPRSS7 GSG1 RASSF5 DMAP1 LRRC41 KDM2B MPHOSPH8 CADM3 C12orf56 TLE4 GSG1L SHC2 DKK3 VTCN1 LTO1 CCDC85C DSCAML1 BST2 HYAL1 IFI27 SCN4A MAMSTR ZNF875 IMMP1L SORCS2 KIF19 TEAD1 VXN PDGFD NDUFS2 NOL3 SLC35D2 MAP7 B4GALNT3 HERC3 TCF4 MAD1L1 SNX18 CLDN7 NSG2 RBM20 CBARP TBC1D30 ONECUT1 GAL3ST4 ELFN2 CHPT1 AQP1 FAM107A CACNA2D4 SART3 CNTN2 ADAMTS9 CACNB2 NHS PKN1 FAAP100 INSYN1 GNA12 CRB1 XXYLT1 KITLG PER1 PDPN AKAP19 SH3BP1 ZFHX4 DUSP22 ARHGAP24 MCHR1 PTPN14 STARD10 SLC4A10 ERGIC1 FRMD4B MAN2A2 POP1 RUNX1T1 COL16A1 SERPINB6 PEX5L ESPNL CHRDL1 KLHL30 SLC4A2 ARID4A ZEB2 SOX2 GAS6 RAI1 SYT5 SLC39A5 TIE1 ACY1 TMPRSS5 HHLA2 CFAP157 NANOS1 CBLN2 HK2 FOXP4 SYDE2 FGF19 ATP1B3 FMN1 ERG BATF2 AKAP13 ZBTB18 EIF2B3 BFSP1 SETD7 NTMT1 SHANK2 FRMPD2 PRDM11 BTBD19 FOXP1 GLT8D1 EYS MYO15B MYT1 SPN CH25H PHACTR1 MARK4 CCDC13 GJD2 CDH3 SH3GLB2 BBC3 ANK1 PLPP7 MYH9 KIAA1217 METAP1D ATP6V0A1 NMT2 DBH CELF4 REXO2 TNNI1 TLE5 SEMA6A ZIC1 PRKCZ PDIA5 TCF25 TLX2 MELTF DPF1 EPB41L4A ALLC ZCCHC7 MTHFR CLSTN1 TMEM82 SEPTIN9 PFKFB4 CBFA2T3 POMT2 EMID1 SLC1A7 KCNH4 NRXN1 ADCY3 LCN15 AK8 WTIP PROKR1 DAPK3 MAP4 KMT5C TRRAP NTMT2 MLEC STK40 CASZ1 DTX4 WNT16 TTC7A TRIM45 TOP1MT CERCAM SEPTIN11 PPP1R17 MTA3 AGT CHRND SPRED1 CACNA1S AMPD2 LHX4 SPNS2 EXTL1 SLC2A5 DLEC1 MRTFA ATP2A3 PODNL1 UNC13D HIP1R GPR132 ANKRD27 RGL3 OPTN ADA2 LYN CTNNB1 SCN3B CKM NFATC2 APBB2 SLC2A3 LDLRAD4 GPA33 SHROOM2 SLC7A8 TOX2 SLC24A1 FLCN SOX6 ELMO1 BHLHE22 NEK6 ETV4 RTN4R IQSEC1 SERPINF1 KLRD1 STARD13 ADGRD1 CFAP144 PNPLA7 SHISA2 KIF12 CPT1B CNIH3 STAU2 TRAPPC3L TUBA1C CUBN GJC2 CLU FRAT1 PTPRU BMP7 MMD2 SNX19 CES5A EFEMP2 FLT1 RBP3 PRDM1 SFRP2 SLC36A1 TIAM2 RGS14 NTRK1 MOK DOP1B REST HDAC4 NEUROD1 VSX2 RAB26 LANCL2 VPS13D ARHGEF40 CHD3 ZNF532 DCK CREB5 SAP30BP MAFK MCF2L CADPS BAZ2B CHRNA1 SH3BP4 VMP1 SPMIP8 VPS36 ADGRL1 HES6 CDH11 F7 TMEM101 CBFA2T2 ADCK1 TMPRSS4 EGFR BCL2L11 PAX3 TBX2 PLB1 DENND3 TULP1 RXRA HR RDH5 PRKN NFASC SLC38A5 LUZP1 GAS2L3 ABHD4 GCK TLCD3B KCNJ13 HERC2 EPHA2 STK32C ZNF3 COMMD9 RSF1 IBTK GABBR2 ARHGEF7 AP1S1 STXBP1 GNG4 COL13A1 RNF220 BANP MREG MEGF11 WFIKKN2 SLC2A4 GCNT2 PACS1 ZNF202 CHD7 TXNDC11 ARHGEF37 BCR AOPEP KLF7 DLL3 BACH2 SEMA4B TMEM178A SRP54 TECPR1 PDGFRB HAS1 NECAB3 SH3BP2 EVA1A DCTN1 CDH12 ITIH1 GPRIN3 CHST8 BCL11A ZCCHC4 NPPC ZGLP1 GLI3 PLXNC1 GSE1 KCNB1 ARHGEF25 GIGYF2 ARHGEF2 ANXA2R UBE4B RIPOR3 NTSR1 PHYHIPL GAD2 FGFR1 TIMP3 FRY ZDHHC22 BAALC MAP3K9 MNT NPHP4 LINGO1 ADAMTSL2 CRTC3 RFX6 CEPT1 TM7SF3 CDH22 SLC6A17 MFHAS1 PIK3AP1 SACK1F CLMN FBLN1 INSM1 SLC25A10 ATP1A3 RHBDF1 EPHA10 MGLL PDK4 AGPAT3 CCDC88A KRT7 TTC3 ELP4 CUX1 ACER2 ZNF831 PRR5L RTN1 ZNF609 RYR2 DRD4 SMC6 PAX2 UTP4 CTNNA1 DEPP1 LSM7 NIBAN2 BTBD3 UBXN11 MAGI1 RNF44 EEF2K C9orf153 ARSG TFE3 ITPR1 KBTBD12 GLDC URI1 PLEKHA6 TMEM237 COLQ KANK4 SLC66A2 IFITM3 C1orf198 ARID3A PHYHD1 USP2 ST8SIA3 GRIPAP1 SIRAL2 MBD5 TUBA1B C8orf76 SIAH1 SNTG1 ACSM2B REN SCN7A FKBP1A RP1L1 CROCC GPR78 ITPK1 TANC1 MCC CDH17 CXXC5 ARR3 PRR5 TTC21A PDZD2 BAIAP3 SND1 PRKAG2 MTHFSD NXN ABCA13 ZFP57 FREY1 RFX4 QRFP SEMA3D MYLK3 GRIK5 CMTR1 GNB3 DLG4 FAM117A INAFM1 ZMIZ1 SLC44A2 SAPCD1 DUSP4 KCNE1 CDK18 TMEM130 RUFY1 MPP7 CRTC1 MUSTN1 CFAP36 ADCY7 EHBP1 RPL3L TBC1D16 TOX3 LMO1 IFRD1 CACNG6 HCRT PPFIA4 PMAIP1 DLL1 RBIS SSH1 DNAI2 TG PLCXD1 DNAJC17 NPAS4 CMIP ARHGEF16 MKRN3 P2RX1 ZHX2 POU2F2 ASIC4 MCCC1 TRPC4 WFDC2 STRA6 TRAF4 TBC1D10A AK5 ATG9B HPD ZNF862 ZNF185 DNAH12 FTO HK3 CLDN5 GALC MPPED2 CD151 GPR157 CCDC60 SCUBE2 THBS2 ANKRD33B SLC8A2 CALD1 NSMAF ARHGEF10L KCNE5 TLN2 FBRSL1 AQP3 SCN9A OR2AG2 RAI14 PCDHB1 DGLUCY MUC19 SELENOP SH2D6 OCA2 WBP1L SEMA6C MDFI CABP5 MGAT5 DDB2 GRM2 LRBA SLC22A8 HSF1 SLC25A47 HDAC7 MCU ADGRG1 MPRIP CCNH NRG1 MANEAL SPAG6 FECH ADGRE2 DIP2A PLXDC1 COL9A2 RSPH14 PRCD FRMD4A MFSD11 TMEM127 NEUROG1 RASGRF2 SLC25A22 SYT4 CPLX4 ACVR1 FSBP GPAT4 CORO6 TTYH2 FHAD1 VEGFD AMBP ZMAT4 STMN2 CDK2AP1 ACOXL CLUL1 MEST NAAA CHRNB4 NMNAT2 UBE2Q2 ADD3 ZBTB14 AHCYL2 TRIO RD3 CFAP298 ARHGEF26 RYR1 JRK DPEP1 SPPL3 SOX5 HES1 MSI2 EPB41L1 APBB1 GRID2 BNC2 CENPP ZNF232 EIF2AK1 C20orf204 ARID1A KIAA0319 DCX NCOR2 ARHGDIB NHERF1 BTBD8 DLGAP3 NDRG1 RAB37 ACSF2 PHACTR3 PFKM CARHSP1 SHROOM3 PARVA ROBO4 VIPR2 NUDT14 RBM19 FXYD2 DCT MYORG PYGM LURAP1L TBC1D1 PROX1 MAPK8IP1 HADH PDZD4 CTIF PTPRK ALPK2 PPM1F SSUH2 HNRNPUL1 ZC3H3 LIMCH1 TTI1 EML1 ACTA1 GRAMD1B SYCE1L CUEDC1 AKAP12 TESC MYCBPAP CCDC88B MFNG VCL ANKRD65 KIF1A BARHL1 MAMDC2 EIF4EBP1 EIPR1 HM13 NRXN2 OGA LRRN3 PPP2R1B FMNL1 SORBS3 KLHL14 LDLRAP1 PCBP4 PXN CPA1 LAMA1 NRSN2 AIM2 ASCL1 TRPA1 UBFD1 GAS1 SPEM1 SYNGR1 CEMIP ARL5C ANKRD6 SLC40A1 NXPH4 PTPA SLC22A15 ANK2 MICAL1 RAB30 HIP1 SOX9 SGIP1 TSPOAP1 EBF4 KDM3B RGS10 EFTUD2 BAP1 INSC TIPARP OSBP2 CHCHD6 CES4A CDC73 PLAAT5 HAT1 SNRPN CLPB FOXC1 TMCC2 RAB4A CHADL TULP4 CDH2 PROM1 PSD GARNL3 DGKB SIX1 TMEM177 AHDC1 RHEB GALNT16 ST18 BMP4 EPB41 SFXN5 NOC2L RPH3AL FAM222A CHL1 SYTL2 PHTF1 IL34 NFIA SSH2 ATXN7 THBS3 SH3PXD2B ANXA2 CEP95 SHROOM4 GABARAPL2 MYO5B PPP1R13B LIN28A TRPC5 E2F1 SHD ISL2 ACOX3 CD81 CACNG3 PCCA RAPGEF2 FBLN2 LGALS3BP PDE4D WWC1 MID1 CYP2W1 DUSP26 CTNND2 CACNA1A CPA5 ATP6V1B1 FHOD1 SPON2 GLRA1 UCK1 ARIH2 GLUD1 SMAD1 NEK2 PRPH SDCCAG8 HAGH LIMK2 MOV10 ABCB6 DNAJB12 RAP1GAP TBCD PLIN5 PHLDB2 POU6F2 USH2A LGR6 CNKSR3 CD19 NEUROG2 CACNA1B IGF2BP3 EHMT1 CRTAP MYH3 TENM4 ARHGAP8 IGSF9B ANKS1A FILIP1L COQ8A TTYH1 ST3GAL5 ERBB2 PCBP3 LZTFL1 HS6ST1 SMIM45 DNAI1 TRIM5 MEIS1 PDXK PHF20 CARS2 TM4SF19 ANKRD13D RFFL PIK3C2B NACAD ATP6V1C2 PLA2G6 PACSIN1 DLG2 CROCC2 PECR BAHCC1 TALDO1 MAPRE2 GIPR MEF2D CYGB CRX DHRS3 TCHP SULT1C4 KDM4B ITGB1BP1 CHRD PPP1R12C ITGB8 NAPA LOXL1 NDST1 TMEM9 RGS8 HPS4 SORL1 SRL KAT6B SMARCA4 TBR1 THRB IPO13 SIPA1L1 UBP1 ANKRD33 ACAP3 ARHGAP4 GOSR2 GRM6 COBL FBXL16 KRT86 GALNT17 E2F5 HEXD MYO10 PDE6G SLC18A2 PARD3 NPEPL1 EDC3 ABCA3 HOMER3 CCNG2 WDR18 NUP85 HPS5 SPARC PRICKLE2 MACF1 NPR2 EGFLAM SLC25A42 ALG1L2 PDLIM7 GALNT10 NRL DPYSL3 SLC15A3 RAD51AP2 UBE3B SPTBN2 CNOT10 KCNMB1 GRHL1 ACOT11 GCN1 NISCH PNMA8C PRELID3A LLGL2 FXYD3 RBBP6 SLC5A5 TIAM1 SPATA22 GNAT2 CLVS1 RAB3C ACACB ARVCF STK11IP PLPP3 AP3D1 SSTR3 FHL2 GPSM1 RCOR2 CTTNBP2 TNS2 SLC14A1 PCSK1 RARB TAGLN3 AP2A2 LMNA SIL1 ANKRD17 GTF2I TRIM3 CD164L2 GJC1 MPP1 ENG NDRG4 RIPOR1 TLX3 ANGPTL1 KIRREL2 CCDC93 ART5 INHBE NINL CHRNA4 MBOAT7
Column: 41467_2024_52335_MOESM8_ESM.xlsx-Figure_4k_l_Sup_Figure_13-gene

Genes (8): THRB NRL HES1 OTX2 ASCL1 ATOH7 SOX2 ONECUT2
Column: 41467_2024_52335_MOESM8_ESM.xlsx-Figure_4k_l_Sup_Figure_13-binding_TF; 41467_2024_52335_MOESM8_ESM.xlsx-Supplementary_Figure_14-TF

Genes (104): CBR4 EPG5 NECTIN2 IFT56 FANCM FMN2 HSPA14 DHDDS UBE2T TRNAU1AP CDK2 TPST1 AP4B1 MAP3K3 DENND2A SLC20A2 POLRMT VAPB MINDY2 UBXN2A PTPRJ HPS4 WDR73 GNAI1 STYX ATR UBAP2L GRHPR C19orf44 VPS8 ZNF184 TMEM201 WFDC2 SEL1L CALCOCO1 CRX SCRN3 PABPC5 UCK2 MTHFD2 EPN1 OGG1 SDK1 USH2A GPR135 TLN1 TERF2 MXRA7 MTERF2 COLEC12 ZNF776 SGO2 SCAMP4 CSAD USP28 TRMT10A ADM TSN DALRD3 KLRG1 DDHD2 PRR3 FLYWCH1 PLAA PRIM2 TRMT10B CTBS EIF2A PDE4B CEP295 LDAF1 DLG2 TIAM2 ARHGEF7 MFSD8 ENC1 CCZ1 RSRC2 SEPHS1 GTF2IRD2 GFER FMN1 CCNF HNRNPL DELE1 IKBIP CDC50A MAGI1 CXCL12 TTC39C ADPGK PARD3 POLR1G ASRGL1 COP1 PDLIM7 SSR1 AKAP10 IQCB1 GGCX MRPS25 RAD51AP1 FBXO36 OSTM1
Column: 41467_2024_52335_MOESM8_ESM.xlsx-Figure_5a-Unnamed_0

Genes (906): CDK2 ALKBH3 BAALC FAM184A VTI1A AGTRAP CCS MAP3K3 MAGI1 RNF175 FECH ATP1A1 SEMA3C SFT2D2 EIF2A SEMA5A SASH1 TUBGCP2 CMTR1 DGKZ BMERB1 GRIA4 ATPAF1 ARSG DEPDC1B SYT14 WDR76 SPAG4 RIOX2 RABEP1 GATAD2B PTPRK TMEM106B DHRS3 MYT1 CMC1 METTL8 ENTREP3 RAP1GDS1 URM1 TMEM9 SPCS3 TFAM PTPN2 ALG3 HAUS6 LIMA1 USP28 TXNDC9 LIG1 RPP38 C18orf54 NDUFS1 RPAP3 JAKMIP2 ZNF224 SMIM14 CDIPT IMP4 STARD4 SEC31A NENF TPGS2 RAB3A POLR1A ZC3H8 ZNF12 ISCA1 TROAP NUCB1 EIF4ENIF1 KIF13A SLC35A2 OSTM1 POC5 CFAP36 PPP4R4 KHDC1 CTIF HSPH1 RNF214 CRIP2 SEC22C CCNF TCEAL3 SLC9D1 MAP3K13 GTF3C3 SYT5 SLC25A38 CSAD MTHFD2 RNF157 EHBP1 FNBP1 KGD4 PREPL CACNA2D2 THAP12 TSEN15 UBAC1 RBM45 CHAMP1 TCF7 PIK3R3 SGCE DPF2 TMTC2 PITHD1 GOT2 DMWD PIF1 XPO6 NEMF NKAPD1 SNRPF RAB5B MCM8 UFC1 GMFB ATP6V0D1 RETREG3 ENC1 MICU1 LRIF1 SFXN1 FBXO42 MPDU1 LONRF1 UBE3D NMRAL1 PGM1 RADX DNAJB12 SLC6A15 SAR1B EYA2 CFAP298 ANKLE2 PMPCA NHSL2 SSBP2 ACOX1 PPP2R3A SUOX DYNLT2B DLD NEK7 ACAD9 ZNF317 PNRC2 CSTB MXD1 UGGT1 PARD3 MFAP2 ELOVL6 MAP3K11 MATCAP1 SARNP MAP7 NIN PSME1 ZC3H18 LLGL2 ZNF346 GULP1 COG5 TENT2 COG4 TSLIG1 POLK CLASRP RIMKLB EMG1 SVBP CCZ1 SAMD4B ZWINT MDM2 TBCK GLUD1 TTC21B CBFB ABI1 AP2A1 ENOSF1 GALC CASZ1 PSME2 TMEM138 SLC20A2 TMEM135 SMAD2 KIF20A GPM6B ATP9B LRCH3 GSTCD MTERF2 LIN9 TMEM167B NT5C2 KNL1 TSSC4 ACAT1 CRX PRPF38A FNDC3B COLGALT2 PCCA BRPF3 PSMD10 CCNYL1 ABHD10 OGG1 ATF7IP2 ABCC10 RAF1 HMMR DRG1 CERS5 ECT2 GNAI1 PUM2 PIP4P2 BTBD10 OLFM2 WAPL FANCM MVB12A COP1 SMNDC1 ELP4 ZIC1 RMDN3 RFC4 PDLIM7 LRATD1 SEPTIN9 PON2 MXD3 PRR3 SH3D19 MAN2C1 RRM2B CNOT10 TRMT10A TRMT13 CYRIB FIGNL1 BLOC1S6 NPAT ESRRG DUT PPP1R8 PHF6 DYRK1B RCVRN MAP9 GTF2IRD2 IQCB1 EMC8 NDUFAF7 CENPM RFX2 COQ7 CEP95 PCCB SAP130 ZBTB16 OGFR LAMA1 TICRR TRO COPS7B ENTPD4 TOM1 YIPF3 MED23 BUB1B TRIOBP EPG5 DIXDC1 GGCX TP53BP1 PARN MIA2 TPP2 RIMS2 ODC1 IP6K2 KAT2B ZNF507 MRPL27 NEDD1 ZNF561 SLC7A6 ANTXR1 SAE1 TBC1D5 ARHGEF7 SYMPK SIK3 EEF2K MYBL1 MOSPD3 PDZRN3 TSPYL2 ZNF26 COL11A1 TMUB1 HEY1 MTMR4 AEBP2 SRD5A3 PPP4R1 BUB1 FIBCD1 TPST2 CALCOCO1 MAP1S TMEM169 ESPN CBR4 FAM221A ZNF587 ZNF334 ZNF776 PACRGL FLAD1 SENP7 DTWD1 DPY19L2 TDG ZNG1B AGAP3 NBPF1 NDUFA3 COL4A2 POLR2C RNF8 MAZ COG6 COQ10A MTA1 UNC45A SETMAR BTBD8 SIRT3 SAV1 YIPF5 EYS DCLK1 GRHPR DUSP16 CCDC12 MAST1 ZNF184 ANKIB1 PYGO1 TATDN1 GTPBP8 IFT56 APBB2 UBE2T KCTD7 WNK3 CRCP NCALD CD59 DNPEP CERKL COL23A1 LZTR1 SYNRG THRA MSANTD4 POR DNMT3B SCYL3 CDH20 CSPP1 TECR UPF2 NIPSNAP2 LSM14B SOS1 PARP6 CHCHD7 TRIM2 UBN1 STRN3 DERA APTX STYX TTLL1 NUTF2 SRPRA PBDC1 DEPDC1 ALAS1 DUSP14 SLC25A44 TMEM201 SIRT2 PLEKHM3 AADAT NAA50 FLYWCH2 ING2 CYB5A SCAF4 FAM228B BRCA1 OSBPL2 ITGB3BP LRR1 NAT10 ADISSP SEL1L NOSIP TMEM263 SLC39A10 C19orf44 RNF10 MND1 LSR NECAB2 ZNF253 SOS2 PDXDC1 LRP10 AOPEP FAM20C CPLANE1 CA14 FUNDC1 STAT2 TDP2 CLPTM1L ECHDC1 MFSD8 GATB AP4B1 NFKBIA TPST1 CHRNB4 SLC26A11 LRRFIP1 ARHGDIB EEFSEC PLXNC1 RABL2B POLRMT TTC39C MACROD1 HPS3 ZNF830 PGAP2 KLC1 DNAJC1 DNAJC16 WDR43 MIMS1 PTAR1 VASH1 MYO10 NGLY1 MTPAP PUM3 SLC25A26 DLG2 CLEC19A THAP7 PPFIBP1 THAP9 ING1 FNTA AEN MPHOSPH6 RMP64 PGAM1 SUN1 MEGF6 NTHL1 CXCL12 CCNB2 APIP NBEAL1 ATF3 PRELID2 RASSF7 SLC44A2 SNRNP40 RNF207 PDE4D IQCE DHDDS PBK STIM2 SDC1 MORN2 SH2B1 MSANTD3 WASHC4 USP48 EML4 CD164 KDM1B ACACA SPATS2 APPL1 PABPC5 ATOX1 CCNK FAM91A1 AKAP10 IKBIP NMT1 FHL2 ZNF827 L3MBTL1 AMD1 STAG1 LMNA PRKACA RAD51AP1 CARF MIF4GD MINDY2 DELE1 NECTIN2 DPY19L4 EFNA4 RALGAPB CCDC59 ASPSCR1 SNX14 PDE4B PPP1R7 C21orf91 SCAMP4 POGLUT1 RANBP6 RAB3IP TRPM3 KIF3A SEMA6D NDUFAF2 BROX GPCPD1 CTBS PPIL3 COQ9 FBXL2 PRIM2 WDR41 ARSD CCNA1 ARCN1 TIAM2 ACYP1 EIF2B4 NMT2 CAAP1 GUSB DNAJC17 UBTF DHFR FBXO36 CDC50A ERGIC1 PFN2 CHEK1 RND3 OGFOD1 WDTC1 HDDC3 AP2A2 SP4 ASPHD1 SLC37A3 ORC6 SLC66A2 LRRIQ1 CXorf38 USPL1 PGS1 ACSL4 PICALM FDFT1 BTBD1 RPS6KA5 RUFY1 ZCCHC7 KRI1 FN3K FARP1 RMND1 GUF1 EPS15 ABHD12 KSR1 NEK2 SYPL1 CDK5RAP2 SDHB SPPL2A LCMT1 SSR1 URGCP CRKL MED8 IVD EXOSC3 HINFP ETAA1 RNF130 SEPHS1 EPC2 NUP205 HMCES KDELR2 XKR6 TCN2 LHX2 RAB6B ENSA CIAPIN1 PTPRG FOXK2 MOB1B PARD3B TMEM134 ZNF141 PACSIN1 ANKRD13B CECR2 WDPCP ASGR1 JAM2 TOX2 GALK2 METTL16 CRB2 RASSF1 CDK5RAP3 TSN RWDD3 GLB1L2 SMIM1 ZNF519 SPAG5 ISL2 TUBA1C TLN1 NELFB HDDC2 METTL6 VPS8 VPS13D ZNF200 CCDC150 FUOM C2orf68 ANKZF1 CMTM7 ITFG2 TAF8 HECTD4 SULF1 MRPS2 FEZ1 SNIP1 SYS1 PRKACB PTK7 CENPW PRMT5 URI1 BRD3 NOL9 MFSD11 USH2A PROS1 TRMU TRNAU1AP SERP1 ADAR TOM1L1 LRRC17 MEIS2 MAML3 NUBP2 LRPPRC DNASE1 TERF2 WDR73 CMC2 CCDC106 USP40 NME6 DGCR8 ZNF430 MBNL1 KLRG1 LYAR SKIDA1 BIRC2 UNKL GRB2 CINP SPINT2 TAF1B CEP295 NHS SCAPER ZNF814 BRCC3 NUF2 TBP DDHD2 FLNB SERPING1 VAPB GTF3C2 PLAA ADPGK MRPL11 RBSN MPV17 PRPSAP2 ESYT1 ABHD17C MLLT1 MXRA7 PIAS2 WRNIP1 LIN54 MSH2 CCDC126 L3MBTL3 PCNX1 MED22 ACAP3 CCDC85C ACP2 SMAP2 GLT8D1 PLK4 MBD1 ADAM17 ZNF616 TATDN3 UTP6 LDAF1 CLIC4 SAP30L GPR135 SLC37A4 SENP1 LARP7 NSG1 CSNK1D AP3S1 NUB1 ZCCHC10 BCL11A TRAPPC12 SPPL2B SGO2 WRN DENND2A BCAM CCDC28B KPNA1 SMARCAL1 AKAP8L MED25 SLC1A2 FKBP10 UGP2 SMC6 FMN1 STK25 VMP1 ITGA6 PSEN1 ZNF480 CRBN THADA GFER EPN1 DNAJB6 YBEY ZC3H7A SDK1 DDB2 TRMT10B SLC35A5 NECAP2 JRK TRIM27 CRTC3 BZW1 ADM PKDCC SLC39A9 SMIM26 LTBP4 MSMO1 GPR137C DNAAF3 UCK2 SINHCAF MON1B MRPS25 WFDC2 BCL2L13 HPS4 HMGXB4 RNH1 SZRD1 ABCD4 GMCL1 NFAT5 TP53RK COLEC12 KLHL4 FMN2 IST1 MTG1 ASXL2 ZCCHC9 WBP2 SGIP1 CDH23 SEPTIN6 RAB4A GPAM PTPRJ UBXN2A LPIN1 PPFIA2 CIP2A C12orf75 FAM3C CDK16 TAF2 UBE2O ASRGL1 FOXRED1 TPM1 MED21 TTBK2 CAMSAP1 SCRN3 NUP133 HDAC9 BRI3 TMEM254 NDUFAF5 RTL5 CELSR2 SLX9 GSTZ1 DHCR24 ARFGAP1 PTGFRN RSRC2 NCAPG RUFY2 RSRC1 ADAM11 ABI2 AP1M1 HERPUD1 BOC UBAP2L BTAF1 POLR1G EGFR MOV10 SQSTM1 BBIP1 TCOF1 RMI1 TLE4 TMEM101 MOSPD1 PAN3 MATCAP2 MRTFB ELMOD2 GART CCSAP ATR HYOU1 STAU2 DNAAF10 SNX27 SPA17 PLAG1 CGN SGF29
Column: 41467_2024_52335_MOESM8_ESM.xlsx-Figure_5f-h_Sup_Figure_15c-g-gene_id

Genes (21): ATF2 ZNF652 ZFP57 ATOH7 SP1 SP2 SOX2 ASCL1 NRL REST THRB ZBTB7A YY1 KLF4 ZNF263 OTX2 NEUROD1 PAX6 HES1 VSX1 ONECUT2
Column: 41467_2024_52335_MOESM8_ESM.xlsx-Figure_5f-h_Sup_Figure_15c-g-TF

Genes (949): ZDHHC22 ZIC2 CACNA1S BTBD8 COL9A2 POLR2B NISCH KCNB1 PPP1R12B NR2E1 MSRB3 DTNA MBTPS1 KCND2 ZEB2 CDH11 AIF1L CDCA7L MGAT5 DHCR7 DAPK3 FBRSL1 ATP1A3 CELF2 LGR5 TUBA1B OLA1 DPF3 CELF4 RAB3C CLCN4 STMN2 ADCY3 TUT7 AANAT ISL2 CADM3 SV2B FAM110A PALLD DDX25 PDIA5 PHACTR2 RIPOR1 TBC1D8 FBN1 TRIM3 PTPRG PNPLA3 CCND2 TRPV2 ANKRD53 MMD2 INA WWC1 UNC13B KCNH2 IGF2BP3 PDZD7 VTN TBC1D16 COL18A1 GDAP1L1 LSR SLC1A7 LOXL1 DLL4 CHRNB4 TG LRRC10B CHSY3 GLIS3 ADAMTS1 MANEAL C2CD5 SH3PXD2B NHSL1 TMEM260 ZBTB18 EGFLAM PRTG HMX1 ATP5ME SUMO2 GUK1 CACNA1B RAB3B PTTG1IP MAP7 AJUBA SYNPR DNAI1 ADGRA2 KIAA1614 RBFOX2 MFAP4 ACP5 CIB4 ESRRG APOLD1 REC8 TOX2 SLC39A5 TULP1 CYFIP1 FAM117A FGD3 SIX3 PLCH1 PHACTR1 HIVEP1 RNF13 DZIP3 CDKAL1 RALYL SRRM3 HAP1 LPP SYT4 AKAP13 NDRG4 CC2D2A GABRG2 OXR1 LYN VSX2 RYR3 FBXL16 PVALEF PLEKHA6 FOXP1 TNS3 NOL4 SYNJ1 MTO1 SFRP2 TSPAN4 CD19 ITGB1BP2 KCNB2 ENO2 FGF9 TMEM132A USP4 LRRIQ1 MICAL2 SCUBE3 DACH1 NEDD4L ZNF26 TAFA5 FILIP1L MEST USF3 DOCK9 GULP1 LIMK2 CLCN5 CNGA3 INSYN1 PDZD2 GLI3 LCORL CNTNAP2 FZD2 NOX4 TMCC2 TMEM131L PRKCH HS3ST5 NOTCH1 GCH1 ARHGEF9 COL4A6 ELFN1 ADCY7 CBFA2T2 ASCL1 ARIH2 GIGYF2 DKK3 NECAP1 EEF2K DPP10 INSM1 NECAB2 GALNT14 HAS2 ABCA3 GLI2 TUBB3 ARHGEF26 ANK1 SCG3 GLRA1 TMEM181 NEUROG1 NUMB NMNAT2 SPINK6 ELF2 POU2F1 HIPK1 EXTL1 SND1 SNRPN SPINK4 FAM78B OCA2 PDE6C CTBP2 TRAPPC8 FMN1 NXPH4 AKAP6 KIAA1217 MYO3B ZNF423 FAM169A USP2 RORA GABRB3 TUBA4A ASIC4 DNMT1 TIAM1 UTRN MOV10 PHYHD1 ARHGEF40 MFGE8 GRIA1 ZNF875 ADAMTS6 PLCD4 TOX3 PLPP3 PRDM1 PDE6B ZNF462 FZD5 GAS2L3 CLTB BICDL1 ZHX2 UNC80 GNG4 CENPU STXBP1 ACYP1 CELF3 FAM114A1 MACF1 TGFBR3 DLGAP5 EPB41 TPM4 PCBP4 MED12L USP33 HERC3 SPRED2 CRX ERCC1 NPEPPS CXXC5 NSG2 PEAK1 COBLL1 IFITM3 KCNV2 SOX6 SLC25A22 ABLIM1 B2M TLE2 GLCCI1 NRP2 LLGL2 PHLDB2 PLXNC1 MEIS1 DAPL1 ACSL6 NRG1 PTPN13 ZNF500 WNT5A KAT6A SIL1 EPHB2 SLC25A12 PROM1 RAPGEF2 CNN2 MAST1 PPM1E ARHGAP4 VIM MYO16 CCNB1IP1 CDH18 PRKCE NTNG2 CACNA2D4 CBX5 NXNL1 GPX8 ITSN1 FADS1 CPLX4 SLC1A3 RPS6KL1 MLLT3 IQSEC3 IGDCC4 CADPS SPRY2 ZIC1 FCHSD2 CREB5 RP1L1 KIAA0319L MTA3 MCU TPM2 ROBO4 PKNOX2 MEGF11 UBE2Q2 SPATA13 EPHA8 TPD52 OAF RNF175 GNB5 ADAMTS18 CPAMD8 TNFRSF10B NAV2 NRL SEPTIN12 TENM2 BTBD3 LDLRAD4 PKDCC ATOH7 CDH6 LEMD2 SGCD LTBP3 FOS LSAMP PLP1 MYBPHL KLHL4 ZFP36L1 SCN3B ITPK1 GNAI2 GSG1L MYOM1 STX3 LHX4 DLG4 SOX9 HSPA12A LTBP4 MYO18A RUNX1T1 RAX2 MAP1LC3A LGALS3BP PSD2 TLK2 TTLL7 FARP2 KCNH8 BEX1 KCNE1 SPTAN1 RIMS1 RYR2 ABHD2 GAK SNAP91 NFIB SGCE IQGAP2 FAR2 POU2F2 MFAP2 RHBDL3 OSBP2 MEGF10 FGD4 NCOR2 SMARCD3 SLC12A6 CALD1 FYCO1 BRINP1 GBA2 CHAF1B SPRED1 EPHA10 SGIP1 SLC4A5 ESPNL DUSP5 PDGFRB DLL3 SUSD2 PCCA ATP2B3 BACE1 MAP2 NOTCH3 SHROOM4 CNTN2 DSCAML1 SNTG1 IFITM2 PIK3C2B CASP7 MEIS2 RXRG CACNA1G ZMAT4 RPRD1B CCND1 BMPR1B ARID1B FHIT CHST8 RP1 IPPK UBE4B GJD2 USP20 PIEZO1 MTSS1 GADD45G GNB3 SLC17A7 DYM MADD PARVA RGS8 SLC4A10 MSI2 GUCY2D PLPP7 TCF4 PTPRE PRR5L PEX5L FBLN1 MAOA CBFB PWWP3A CREBBP PGAP3 CNN3 FAM13C GSE1 PHGDH CABP5 ANKRD33 ASMT RCAN1 PRCD PPFIA2 DCP1B NEURL1 SPAG17 ANKRD13A PLK4 SDCCAG8 KIF12 SELENOP PKP4 RAP1GDS1 DNER PLEKHH1 SERPINB6 SSH1 SLC7A14 HES6 EPHA2 PLAAT3 KLHL14 SEPTIN4 SEMA4B PTPRZ1 GPRIN3 CLN6 GPC6 COL2A1 ZNF33B CDH4 CUX2 SRRM4 PRPSAP1 TMEM121B DHRS3 BACH1 SH3RF2 CCDC60 VXN PLEKHB1 MYT1L PPP1R21 GIPR SPON2 FRMD6 COL11A1 TNNC2 TBC1D10A PDGFC MMRN1 ISLR2 INHBE PLPPR1 SLC25A29 ISYNA1 TRIM9 HSF1 ANKRD9 TCF7L1 FRMPD1 CHRNA1 RARRES2 CDK18 NASP CASZ1 ARHGEF10 ANKRD33B PLCL2 DAB2IP FRMD4B OSBPL6 CEP83 SERPINF1 RGS2 FA2H PDE3A DCX NAPA GABBR2 DEPP1 SPHK1 LHX2 METRN SLC2A11 CORO1C MAP1A HNRNPM RSPH9 ITGA8 ANO2 CYP26A1 PDGFD MAPK10 SETD5 SLC38A5 ABCG4 SOX2 ANK2 FTO PIEZO2 TRAF3IP3 FAM89A UBE2F TBC1D9 LAMA5 PDE4D TRIM62 CYP1B1 PPM1A ABCA4 MNX1 FAT1 NRSN1 CRABP1 LIG4 TIGAR WDTC1 MLEC TRPC5 ROR2 C11orf96 CPLX2 ARR3 DUSP6 CP DOCK8 CCN1 HES1 RASAL2 SGK3 PRICKLE2 CROCC GNAT2 GALC AKAP8L SLC6A17 EIF1 MCF2L SMAD3 MPPED1 DHCR24 RGS3 EIF3L DHRS7 MTMR1 TUB ATP2A2 MRTFA DLG2 P3H4 HYDIN RCAN3 HDAC5 KCNS2 TMTC2 MYL4 KLRD1 APLP1 PNMA8C TACC2 CPEB2 PLEKHA5 TNK2 AKAP12 ZNRF1 ITGB1BP1 ECE1 LRIT1 USP49 FGGY EPS8 FGF8 OLFM1 ESPN NEUROD1 CELSR1 ADAMTSL2 XKR6 DLGAP3 TBX2 CERCAM NECAB3 SSBP3 ALK ZFP36 TULP4 PAX2 HSPB1 TXNDC11 RBP3 GAS1 MYO7A SLC25A42 SEMA5B HEG1 FBN2 ZIC5 CCDC85C CLDN5 HR IQSEC1 NTM MRLN WWTR1 OLFM3 KCNG4 SSTR2 ZFP36L2 DDR1 EYS WSCD1 CLU NES ARHGAP26 SPIRE1 SFXN3 MTOR SLCO1A2 MDK SYNGR1 ATP6V0D2 ST3GAL5 GRIPAP1 USH2A KIF1A SEMA3D GDPD5 LHFPL4 CUL1 ABCA7 NCKAP5 ACYP2 ST3GAL2 SPP1 DPYSL3 MYO10 ATCAY MID1 MAP3K8 CLSTN3 TCF7L2 SDC2 PTH2 OSBPL1A SHROOM3 ZNRF2 MAP3K9 YAP1 INSM2 RARB ACSL1 JPH1 CHD7 TRPC4 DMD LMO1 ARHGEF10L SNX29 WDR72 KIF21A TET3 ICAM5 SPARC FAT3 FGFR3 TFCP2 RNF183 PI4KA TMEM130 ITGB8 TLE5 SPART SCN9A LMO3 SPPL3 HYAL1 APBB3 SLC1A2 ENAH TTC3 CHST15 PHF20 CLIC1 CTNND2 FEZF2 CRB1 PAX6 SETX SYNGAP1 TRPS1 GLRX CLMN RHOC NOL4L TBCEL SIGIRR HIVEP2 CDK6 EYA1 CNNM4 CADM1 TP53INP2 AGAP3 KIAA1755 FLACC1 MCF2L2 MTFR1 HIP1 PLEKHG1 NRCAM LAMA1 PSD P2RX1 TIMP3 UNC119 PCBP2 PIK3AP1 NDST4 FJX1 GRAMD1B NUDT14 ALPK2 LSM6 COL16A1 TPPP3 GRM4 TMEM237 PPFIBP2 RPL28 KCNT2 EFNA5 TUBB6 DTX4 ZNF385A MYH9 TLE4 TFDP2 PLCH2 ATP1B2 RFC1 STMN1 RPS6KA5 NANOS1 TPM1 CRMP1 RIC3 CDK2AP1 PBX1 SARDH ZBTB46 TRIM56 GRB10 RABGAP1L THSD7B HPF1 SLA ZFAT GRM6 BARD1 FOXP2 CNTN5 JUNB COBL RASGRF2 XKR7 SMO L1CAM FRY ATP2B4 ATP5F1A MEF2D TAOK1 STRA6 NEGR1 C7 ACLY GALNT12 NDUFS2 EML1 FUT9 ST8SIA3 OCIAD2 IGDCC3 MPRIP BCAT1 TANGO6 MAPKAPK2 STOML2 RD3 DIO3 RAB26 FMN2 SEMA3C EYA2 BACE2 POLD3 TLCD3B GSG1 NKAIN2 SKAP2 GABRR2 MCF2 SLC46A3 ANKRD17 IGSF21 ACAP3 TMEM244 DST REST NOVA1 AQP3 MAP4 FGF19 STAU2 PIK3R1 CLVS1 SPOCK1 FLNA TIAM2 CNKSR2 CCDC183 NUAK1 FOXN4 ZDHHC2 NINL FAM107A PTPRN NPR2 CACNB2 GET1 ANK3 TCF12 SPATS2L CAMKK1 MVP DIAPH3 TECPR1 CLIP4 RASGEF1C TRAK1 FAM107B GALNT13 NME2 GRM2 TSPAN18 TMEM63A NDRG1 GTF2IRD1 NHLH1 SYN2 DDB2 TTYH1 FBXO25 HES5 E2F8 MCC CARHSP1 NDRG3 KLHL35 WDR7 PCARE SLC40A1 AURKB FNIP2 TENM4 THRB MYT1 SLC2A13 FIGN LOXL4 CLSTN1 PPP1R14A FBL AP3B2 ERC2 PHYHIPL KIAA0513 KIRREL2
Column: 41467_2024_52335_MOESM8_ESM.xlsx-Supplementary_Figure_11b-gene

Paper: PMC11399327 (part 1 of 3)
